Gene lists read by software from the paper's tables and supplementary files (Rummagene). Names were converted to human gene symbols, whatever the organism studied; row order is not kept.

Genes (7): CCL2 IKBKB MYCN STAT1 STAT2 TANK TGFB1
Column: ijms-21-07050.nxml--Control_EV
Caption: and other known exosome markers such as CD63, CD9, and TSG101 (Figure 1C and **Table 1**)  Exosomal Mass Spectrometry MoleculesGeneSTAT3c-MYCAKT2MMP2MMP9TIMP2NFKB2IL2CCL5CCR9TSG101H2A1B

Genes (10): AKT2 CCL5 CCR9 IL2 MMP2 MMP9 NFKB2 STAT3 TIMP2 TSG101
Column: ijms-21-07050.nxml--Unnamed_3
Caption: and other known exosome markers such as CD63, CD9, and TSG101 (Figure 1C and **Table 1**)  Exosomal Mass Spectrometry MoleculesGeneSTAT3c-MYCAKT2MMP2MMP9TIMP2NFKB2IL2CCL5CCR9TSG101H2A1B

Paper: PMC7583814
